Paper: PMC12418628
Gene lists read by software from the paper's tables and supplementary files (Rummagene). Names were converted to human gene symbols, whatever the organism studied; row order is not kept.

Column: 13058_2025_2107_MOESM1_ESM.docx-2-Unnamed_0
Genes (12): CHEK2 CDH1 TP53 RAD51D RAD51C STK11 BARD1 BRCA2 BRCA1 ATM PALB2 PTEN

Column: 13058_2025_2107_MOESM2_ESM.xlsx-Table_S8-Table_S8_smMIPs_custom_assay_design_GRCh37_reference_genome_coordinates_NNNN_in_sequence_are_the_4_nt_long_random_single_molecule_tags
Genes (21): RAD51D FLCN PTEN BRCA2 MSH6 MUTYH PALB2 BRIP1 CDK4 STK11 BARD1 CHEK2 TP53 ATM MSH2 MLH1 RAD51C CDKN2A CDH1 BRCA1 APC
